Source: Rummagene, which extracts columns of genes from supplementary tables. Genes are given as human symbols even where the study used another organism, and not in the table's order.

Genes (149): ACSL1, ADO, AFTPH, AIM2, APOBEC3A, APOL1, APOL6, BAZ1A, BST2, C3AR1, CACNA1A, CADM1, CASP1, CCR1, CIAO3, CLASP1, COX17, CUTC, CYP20A1, DAPP1, DDX60, DENND1A, DHX58, EDC3, EED, EIF2AK2, ESYT1, ETV7, FAM8A1, FANCE, FCGR1A, FCGR3B, FFAR2, FRAT1, GABPB1, GBP1, GBP2, GLRX, GPKOW, H3-3B, HERC5, HERC6, ICMT, IDI1, IDO1, IFI44, IFI44L, IFI6, IFIH1, IFIT1, IFIT2, IFIT3, IFIT5, IFITM1, IFITM3, IL1RN, IRF7, IRF9, ISG15, ISG20, ISOC1, ITPK1, KIAA0319L, KPNA6, LANCL1, LAP3, LILRB1, LIPA, LY6E, MAFB, MAP3K1, MARCKS, MAVS, MT2A, MX1, MX2, NADK, NDUFV1, OAS1, OAS2, OAS3, OASL, OTOF, P3H4, PDE4D, PLAUR, PLSCR1, PML, POU2AF1, PSMB9, R3HDM1, RACGAP1, RAD50, RIGI, RNASE2, RNF31, RPS17, RSAD2, S100A8, SAMD4A, SAMD9, SAT1, SCAMP3, SCARB2, SCO2, SDHB, SEC24D, SELL, SEPHS2, SEPTIN4, SERPINB1, SERPING1, SIGLEC1, SLC15A2, SLC16A10, SLC35H1, SLC37A1, SMARCA5, SMCHD1, SNTA1, SP110, SP140, SPATS2L, SRSF1, STAT1, STAT2, STX8, TAP1, TCP1, TECPR2, TJP2, TMCO6, TMEM123, TNFAIP6, TNFSF10, TOR1B, TPMT, TPRKB, TRIM22, TTC28, TXNL4A, UBN1, VPS45, WARS1, XAF1, ZBED1, ZCCHC2, ZNF225, ZNF76
Column: Table_1.xlsx-DEGs-Supplementray_Table_S1_List_of_differentially_expressed_genes_accepted_as_input_to_Connectivity_Map

Genes (28): BPI, CHKA, COG7, DCTPP1, DEPDC5, ID3, IL2RA, INTS3, MICAL3, MLANA, MLC1, MRM1, MRPL2, NAGLU, NFE2L3, NFS1, OTUD3, POLR2C, PRDM10, RAI1, RCC1L, RSAD1, SLC5A2, SLC6A9, SMG8, SSH3, TMEM80, UGT2B15
Column: Table_1.xlsx-DEGs-Unnamed_1

Genes (101): A2M, ABCF2, ADAT1, ADIPOR1, AFTPH, AKR1B1, ANKFY1, AP2M1, ASCC2, ATOSB, BAG6, BCKDHA, C3AR1, CAD, CD177, CD99, CDR2, CLASP1, CLASP2, CMC2, COA1, CUL4A, CWC25, CYLD, DECR1, DPF2, DTNB, E2F2, EDC3, ENDOG, ENTR1, ENTREP3, EPB41L2, ERCC3, ESYT1, FADS1, FASTKD4, FAXDC2, FOXO4, GLG1, GNL3L, HDAC6, HYOU1, ITGAL, KAT8, KCTD10, KPNA6, LILRB1, LTBP4, MADD, MAP2K3, MDM4, MGAT5, MICALL1, MLLT1, MXI1, NAGPA, NDUFAF1, NOTCH2NLA, NPIPB3, NUP88, PCYT1A, PDPK1, PGLYRP1, PHKA2, POMGNT1, POR, PPARA, PPM1F, PXMP4, RAD51B, RING1, RNF40, RSRC1, RTCA, RTEL1, SAMD4A, SCARB2, SCPEP1, SEC14L4, SETD1A, SGSM3, SIAH2, SLC38A1, SLC4A1, SMOX, SMURF1, SNTA1, SQSTM1, TALDO1, TAS2R4, TAX1BP3, THOC7, TOR1B, TRAK2, TSPAN5, UCP2, UEVLD, VPS45, WNK1, ZNF385D
Column: Table_1.xlsx-DEGs-Unnamed_4

Genes (102): ABI1, ACYP1, AMPD3, ANKRD12, ATP8B4, BNIP1, BTK, CHFR, CHMP5, CMTM6, COX10, CREBZF, CSTA, CUEDC2, DHDDS, DNAJC15, DZANK1, EEF1B2, EEF1D, EMC2, ERGIC2, EVI2A, GCC2, GNRHR, GOLPH3, GRSF1, HSP90AA1, HTATIP2, ID3, IER3IP1, IL18RAP, JCHAIN, KRR1, KTN1, LAMTOR2, LRRC40, MAP1S, MFSD1, MOB4, MORN1, MTO1, MTX2, MYH10, NAMPT, NAV3, NEK9, NUP133, NUTF2, ODC1, PCNX4, PLOD1, POLR2C, PSMD5, PTGES3, PTGS1, RAB27B, RAI1, RAP1B, RB1CC1, RGS2, RINT1, RNF2, RNF7, RPL18, RPL19, RPL27, RPL3, RPL35, RPS10, RPS15A, RPS16, RPS25, RPS6, RSAD1, SARAF, SDCBP, SERINC1, SH3BGRL, SH3GLB1, SHLD2, SLC25A40, SLC67A1, SLC7A4, SNX24, SPTLC1, SREBF1, SRGN, SRSF11, STX12, SUB1, TFEC, TMED7, TOMM22, TPT1, UBE2D3, VAMP3, VNN2, VPS26A, WDR37, ZFAND5, ZFAND6, ZNF557
Column: Table_1.xlsx-DEGs-Unnamed_6

Genes (149): ACAT2, ACSL1, AFTPH, AIM2, APOBEC3A, APOL1, ATF6, BST2, BUD31, CACNA1A, CAPZA1, CASP1, CASP5, CCNA2, CCNB1, CCNG1, CCR1, CEACAM1, CIAO3, CLASP1, CMAS, COX17, CTSS, CUTC, CYP20A1, DAPP1, DDX60, DENND1A, DHX58, DYNLT1, EED, EIF2AK2, ERBB3, ESYT1, ETV7, FAM8A1, FANCE, FCGR1A, FCGR3B, FFAR2, FGL2, FOXP3, GABPB1, GBP1, GBP2, GIMAP6, GLE1, GPKOW, H3-3B, HERC5, HERC6, ICMT, IDI1, IDO1, IFI44, IFI44L, IFI6, IFIH1, IFIT2, IFIT3, IFIT5, IFITM3, IL1RN, IL6R, ISOC1, ITPK1, KIAA0319L, KPNA6, LANCL1, LAP3, LARGE1, LILRB1, LIPA, LY6E, MAP3K1, MAVS, MT2A, MX1, NADK, NMI, NPC2, NRP1, OAS1, OAS2, OAS3, OASL, OAZ3, OTOF, P3H4, PARP12, PDE4D, PLAUR, PML, POU2AF1, R3HDM1, RACGAP1, RAD50, RAPGEF5, RIGI, RNF31, RPL26, RSAD2, RTP4, S100A8, SAMD4A, SAT1, SCAMP3, SCARB2, SDHB, SEC24D, SEPTIN4, SERPINB1, SERPING1, SGSM3, SIGLEC1, SLC15A2, SLC16A10, SLC35H1, SLC37A1, SMAD9, SMARCA5, SMCHD1, SNTA1, SP110, SP140, SRSF1, STAT1, TCP1, TJP2, TMCO6, TMEM123, TMEM87A, TNFAIP6, TNFSF10, TOR1B, TPMT, TPRKB, TRIM21, TRIM22, TRIM38, TTC28, TXNL4A, UBN1, VPS45, WARS1, XAF1, ZBP1, ZCCHC2, ZNF76
Column: Table_1.xlsx-DEGs-Unnamed_9

Genes (37): ACP6, ASTE1, CADM1, CCNB1, CIAO3, EED, EFEMP2, EPHB3, ERBB3, EXOSC10, FANCE, GPKOW, IFIT1, IFIT3, IFITM3, MUS81, MX1, NDUFA8, NFYA, OAS3, PDE4D, PSMD10, RACGAP1, RSAD2, SAMD4A, SDHB, SEPTIN4, SERPING1, SHOX2, SLC15A2, SMAD9, SNTA1, TJP2, TPRKB, TWSG1, UBTD1, ZNF574
Column: Table_1.xlsx-DEGs-Unnamed_14

Genes (42): ACTA2, CA1, COG7, CSRNP2, CSRP2, DCTPP1, DEPDC5, DGKG, DPP4, EXOC6B, FN3KRP, GLB1L, GSS, INTS5, KLF1, MCC, MICAL3, MLC1, MOSPD3, MRM1, MRPL2, NAV3, OGFOD3, ORM1, PAK4, PER3, PLXND1, PPAT, PPT2, PRDM10, PRKCA, RAI1, RSAD1, SERGEF, SMG8, SYNGR1, TMEM80, TPMT, TRPV2, TTLL5, UGT2B15, ZNF571
Column: Table_1.xlsx-DEGs-Unnamed_16

Genes (117): ADO, AIM2, AP1AR, APOL1, BCAT1, CADM1, CASP5, CEACAM1, CIAO3, CLIC2, COL6A2, COLGALT2, COX17, COX7B, CRX, CUTC, CYP2U1, DDX60, DHCR24, DHX58, DSN1, EDC3, EDEM2, EED, EFNB1, EIF2AK2, EPHB3, ERBB3, ETV7, FANCE, GABPB1, GFER, GSPT2, GTF2E1, HAUS3, HERC5, HERC6, HOXB2, ICMT, IDO1, IFI27, IFI44, IFI44L, IFI6, IFIH1, IFIT1, IFIT2, IFIT3, IFIT5, IFITM3, INTS1, ISG15, ISOC1, ITGAV, KLF4, LANCL1, LAP3, LARGE1, LILRB4, LIPA, LY6E, MRPL33, MS4A4A, MX1, MYBPC1, NABP2, NAGPA, NMRK1, NPM3, NRP1, OAS1, OAS2, OAS3, OASL, OTOF, OTUD7B, PEX16, PHF7, PLAGL2, PREB, PSMG1, PTPRO, RAPGEF5, RARB, RNF144A, RNF185, RSAD2, SAMD4A, SEPTIN4, SEPTIN8, SERPING1, SGSM3, SIGLEC1, SLC15A2, SLC16A1, SLC37A1, SLPI, SPATS2L, TBC1D2, TFRC, TMCO6, TMEM41B, TNFAIP6, TNFSF10, TOR1B, TPMT, TTC28, ULK2, USP18, USP27X, VPS45, WDR91, XAF1, ZC3H14, ZCCHC2, ZNF225, ZNF76
Column: Table_1.xlsx-DEGs-Unnamed_19

Genes (25): ARID5A, CHKA, CHN2, COG7, CTDSPL, E2F6, ECT2, ELP5, GADD45A, GTF3C2, GTPBP8, IL2RA, INPP5B, LAMTOR2, NAGLU, NDST2, NFIB, PGM1, PIBF1, POLD2, RCC1L, SMG6, SREBF1, STK3, TXLNG
Column: Table_1.xlsx-DEGs-Unnamed_21

Paper: PMC13789698
